Source: Rummagene, which extracts columns of genes from supplementary tables. Genes are given as human symbols even where the study used another organism, and not in the table's order.

Genes (30): ABCC10, ABCC12, ABHD1, ACCSL, ACHE, ACOX2, ACTL9, AHI1, AKAP7, ALMS1, AMT, AMY2A, AMZ2, ANO8, ANXA2R, APPL2, ARHGAP9, ARHGEF35, ARID5A, ATAD2, ATM, ATP9B, B3GNT8, BCHE, BEST2, BFSP1, BOD1L1, BRIP1, JHY, NCBP3
Column: cmh-2023-0449-Supplementary-Table-3.pdf-0-Hugo_Symbol

Genes (15): NSD2, RNPEPL1, SAPCD2, SFMBT1, SIM1, SOX18, SPEG, TBKBP1, TCF7, TMEM200B, TMEM204, TNXB, ZBTB14, ZNF331, ZNF704
Column: cmh-2023-0449-Supplementary-Table-4.pdf-21-Gene_name

Genes (33): ABCB4, ABCC4, ACAT2, ACHE, ACKR1, ACKR3, ACP5, ACSL4, ACSS2, ADAM28, ADAMDEC1, ADARB2, ADORA1, ADRA2A, AEBP1, AJUBA, ALOX15B, ALOX5AP, ANKRD29, ANLN, ANXA2, ANXA5, AP1M2, APOBEC3B, APOL3, AQP4, ARHGAP11A, ARHGEF38, ARPP21, ASF1B, ASPM, ATP10A, CRYBG2
Column: cmh-2023-0449-Supplementary-Table-5.pdf-0-Gene_id

Paper: PMC11016492
